Source: Rummagene, which extracts columns of genes from supplementary tables. Genes are given as human symbols even where the study used another organism, and not in the table's order.

Genes (5): PTPN22, SPATA2, ADAM33, IL15, CDKAL1
Column: v1.xml-Table_2-Gene_region

Paper: PMC4130997
